Paper: PMC11904948
Source: Rummagene, which extracts columns of genes from supplementary tables. Genes are given as human symbols even where the study used another organism, and not in the table's order.

Column: ADVS-12-2410288.nxml-Table_4-Antigen
Genes (12): CD274 IL7R CD8A PTPRC CD86 CD44 SELL MRC1 CD4 FOXP3 CD19 CD27
